Gene lists read by software from the paper's tables and supplementary files (Rummagene). Names were converted to human gene symbols, whatever the organism studied; row order is not kept.

Genes (5): FTH1, HAMP, SLC40A1, TFR2, TFRC
Column: mmc1.docx-0-Gene
Caption: Multimedia component 1

Paper: PMC9509293
